Gene lists read by software from the paper's tables and supplementary files (Rummagene). Names were converted to human gene symbols, whatever the organism studied; row order is not kept.

Genes (76): CCNL2 ZNG1A MAGI3 MLLT10 DEDD2 ANKRD36 NHLRC3 ST7 FAAP100 EPB41L2 IKBKG KLHL7 SNX14 SBF1 PIKFYVE RBM26 TMEM25 ZFAND1 ABI1 PTBP2 CCDC88A TRAPPC2L ADGRL2 KIF23 PSPC1 FLT3LG SRRM1 RHOT1 CSNK1G3 DLX4 UCHL5 PARP11 CAD WSB1 MFF YIPF1 MTCL1 AGBL5 ZNG1E C2CD5 GK ARMC10 PPP1R12A CD46 ARHGEF12 EXOC1 FAM161A GOLGA2 BIN1 ZNG1F RBBP5 PLEKHA1 PAM CLTCL1 NKTR ZNF410 CADPS2 STAG2 ATG16L1 RPP14 KIF21A TPD52L1 SPAG9 SKP2 FGFR1OP2 ALAS1 ANKRD12 NIPAL3 TRAPPC6A ZNF207 FAM135A TTC12 ODF2L OCRL DMD ARHGAP12
Column: 41467_2018_4760_MOESM5_ESM.xlsx-Sheet1-Unnamed_1
Caption: identify whether PTEN-regulated ASEs occur in human tumors, we applied the pipeline used on **2**  Supplementary Data 2

Genes (74): SNX14 PIKFYVE ABI1 MTCL1 CLTCL1 TMEM25 GOLGA2 WSB1 AGBL5 SRRM1 PLEKHA1 ZNG1A RHOT1 YIPF1 ZNF410 DEDD2 TRAPPC6A PPP1R12A CD46 NHLRC3 ARMC10 STAG2 ANKRD12 CCNL2 NKTR DMD ANKRD36 TRAPPC2L EXOC1 SKP2 CAD RBM26 EPB41L2 TPD52L1 NIPAL3 FGFR1OP2 RPP14 CSNK1G3 RBBP5 ZNG1E IKBKG MLLT10 ADGRL2 ZFAND1 ST7 ARHGAP12 KIF23 CADPS2 FAM161A CCDC88A ATG16L1 KIF21A MAGI3 PTBP2 GK ZNF207 ODF2L TTC12 OCRL FAAP100 BIN1 DLX4 C2CD5 PAM SBF1 FAM135A SPAG9 ZNG1F PARP11 KLHL7 PSPC1 FLT3LG ALAS1 UCHL5
Column: 41467_2018_4760_MOESM5_ESM.xlsx-Sheet1-Unnamed_6
Caption: identify whether PTEN-regulated ASEs occur in human tumors, we applied the pipeline used on **2**  Supplementary Data 2

Genes (1373): WDR24 ZSCAN31 SOX8 TOR1B TIMM10 KRT79 RPL7A WDR25 ATP9B HNRNPR IFIT1B ANKRD17 SYMPK CEMIP2 HACD3 MATR3 USP14 CYTL1 THRAP3 TLN2 TBC1D5 LMTK2 PPM1D KRT9 POLA1 PNLDC1 EGFLAM TTI2 CIB4 SEC31A ACTG2 NME8 DCAF5 USP47 HSPA1A GULP1 SRPRB CAPN3 UACA SEMA4G EEF1A1 SLC4A11 ABTB3 BRS3 RNF44 RHOBTB2 IFT46 MUC3A FSCN3 SYNCRIP UTP25 MTHFD1 ZNF620 KRT80 PRR12 MYH10 KAT6A ZSWIM5 YIF1A HNRNPC PYCR2 CEP170B ZNF713 SF3B4 ZNF16 NBPF14 POGLUT3 SIGLEC15 POLR2B GCOM1 GBP6 TTN ATP6V0D1 UBE3B FILIP1L INTS14 VNN2 BICD1 RPGRIP1 IL1A RBP1 SLC6A16 CIMIP5 USP5 PLEC BECN1 MMP8 TRPM1 COL25A1 SRSF10 SLC16A6 ZNF530 GABRA2 HNRNPU EEF1G TTLL3 SLC35B2 CEP192 FAM234A MMS19 ZNF532 MFSD8 ZNF696 ARHGEF1 KRT36 TGM1 SPCS3 CROCC VPS52 BMAL1 SVIL POLR2E RAPGEF2 FOXG1 AARD GNL2 ATP10A VWA8 RBM39 RBMX STX7 OTOF GTF3C1 C3orf80 SBNO1 ITCH PARP11 SENP8 MMS22L ABL1 KRT12 KCNJ4 FAM220A ANXA7 L3MBTL4 HARS2 CRNKL1 HEATR4 DMAP1 CACNA1B PIGA HNRNPH1 PIAS3 LRP1 IFT56 TTLL12 FADS1 NCCRP1 ZNF44 PNN BTBD8 DHX30 MTG2 SH3BP1 SNED1 CALU PSMD6 PRPH NADSYN1 DACH1 CALML5 BICDL1 CPD LARP6 TNXB LAMA2 ANKRD28 ACADVL SLC1A2 NCK1 MIB1 MTMR3 DYNC1I2 ARHGEF16 KMT2C BICD2 RPL8 MSANTD2 SRSF7 TFRC EIF2AK4 CEP120 MTREX FBXL7 DDX18 MYRF CLASP2 SNRPN ERN1 LRP10 CARD6 NAXD GPR139 MAP7 PCBP2 RADIL SLC22A6 PACS1 EIF2D FBL HACD2 SRP54 NONO HSP90B1 ZKSCAN3 SAFB2 ADGRD2 RUVBL2 ACTA1 PNKD BMERB1 PIGG KRT10 PON3 PALM3 ENKD1 ANKRD61 ZNF850 RBMXL2 KRT78 KRT84 PSRC1 SOS2 KMT2D S100A7 PDZK1 GUCY2F PSKH1 SNW1 GREB1 CDSN NUP98 BCLAF1 SNRNP40 SEC24D TMC3 FSIP2 COQ8A PAICS COG2 ARHGEF2 XYLT2 PCDHB9 CPSF6 ARL9 FNIP2 ABCA1 GDNF IP6K2 SLC14A2 CSNK2A1 LIG3 SLC12A9 POLR2D MACF1 ZMIZ2 CENPF IGF2BP1 PAN3 PMF1 PRSS1 MIB2 LDHAL6A EMD HTRA3 UQCRC2 ANKRD66 METTL2B VAT1 ARMC6 PELP1 PPP2R5C SERPINB13 ADCY2 EIF4A1 DPY19L4 KCNK4 ATXN2 HNRNPA0 MYBL1 PCDHB14 SEMA4D HNRNPDL NPW RMP64 ERCC6L ARSK GOLGB1 COL4A4 DPEP3 NCOR2 ATP6V0A1 SCYL3 ALB MINDY1 MAN1C1 XRN2 MYSM1 SMG1 ZBTB7B ANKRD31 SFSWAP ACTG1 FZD10 ITIH4 CDON ZNF765 LRRC45 CSNK1G2 SF3B1 KLK2 HSPA5 CREB5 COG6 IFT81 RPL23A SIGLEC12 CNOT6 PPIF KRT81 TRA2B CEP112 PCDHB10 PCNX2 CDK5R2 HNRNPUL1 MANBA KRT24 RPLP0 ERI1 TBC1D4 PTS BATF3 SPEF2 MCM7 COL9A2 TWF2 ABCD2 VSTM1 LRPAP1 DST AAMDC TCF3 DOLPP1 HACD1 MAP2K4 PTPRH ALOX5 COL3A1 TJP2 CYP2B6 OGG1 MALRD1 KRT77 PGM5 S100A8 TIGD2 TAF15 EXTL3 MCM4 SEMA3A NUP93 MFAP1 STAG1 PLA2G6 MLKL ADAR KLHL25 NBEAL2 LRP11 FUS HSPA13 SLC15A2 APBB2 SPAG9 RRBP1 TRIM28 CANX CREM SCN3A ETNK1 COL27A1 PIEZO2 SLC37A3 RPL11 UTP4 KCNC4 KRT8 SENP2 PPP2R1A EEF1D HORMAD1 ATG12 ATP2C2 SCN1A TRANK1 SHKBP1 PCK1 MORC3 GGACT BABAM2 BPIFB4 BCL9L FAM9C CFTR IKZF1 MICAL3 SRSF8 GCNA ZNF185 FANCD2 DSP DSCAM PTCD3 ARG1 PROX2 SHBG DSC1 TPD52L3 NKRF VPS8 HS3ST6 CAMK2B NRP1 GSK3A SLC45A1 SLC6A20 HERC6 TRMT61B ZNF223 KRT3 FZR1 GRINA PCBP1 REV3L APCDD1L PDE6A SF3B2 TDG PHACTR1 PLAUR H2AC7 INTS11 RSPH6A SP3 SLC25A34 CADPS DCD SUSD1 NPM1 PRKAA1 TRIM67 SNRPB GSTP1 TMEM94 SNRNP70 CHRAC1 KRT6A TAGLN3 ARL1 HPD GRIN2A NFKBIE ZBTB43 LRRIQ1 JMJD1C KRT7 TLR8 MYEOV RPN2 PCDHAC2 LRRC71 HSPA6 VCF1 GAPDH NOTCH2 DHPS PDE4D PPCS KRT6C SYT9 RAB5C FH VTA1 DIDO1 YTHDC1 DES DCTN1 PIK3C3 DHX8 DHX9 REEP5 MBTD1 DROSHA GCFC2 SERPINB12 TOGARAM2 CACNA1G REEP2 ZSCAN5A RPL18A GRK7 CPSF2 ISY1 PEX19 MYO5A ATG2A CASP14 SUV39H2 RAD21 ERI2 ZMYND8 ANKAR SNRPC LUC7L NBPF10 FPGS UBR4 KRT13 CARD10 AFAP1 SCNN1G LIME1 COPS8 WDFY1 TUBA4A TMOD2 ADCY7 KCNH3 KIF1A SLFN11 CDK12 LMF1 RBM25 KRT14 TUBA4B TMT1A BICRAL CCDC112 NUP210 DDX39B BCL3 IKZF4 MROH6 CCDC149 SON GPR179 SLA2 ANKIB1 KLK7 ESYT2 VPS41 CHTOP NFKB2 ZIC3 TMEM240 SHANK3 CDC5L PCF11 FLG SEMA6D TCFL5 SPEN WDR3 TRPM3 OSBPL2 JUND COL12A1 USP42 POM121C SLC45A4 MYCBP2 SNRPA1 SH3BP2 ATP9A SORCS3 RPS2 PM20D2 PGC DPPA2 HNRNPA2B1 ARID1A RFX7 GUCY1A1 MBOAT7 RARRES1 ZNF705A LAS1L GCDH ZNF207 UNC5CL ZC3H12A AHCYL1 CD68 SLC12A7 IFT140 BSND COQ10A SOX4 WIPI1 CRTC1 HRH2 JPH3 SEC16A HNRNPCL1 ESYT1 BRI3BP PSMD14 ZC3H14 SLC13A1 MINK1 PCBP3 CABCOCO1 TGOLN2 CCIN TCF24 CISD3 IGFL1 OXER1 RNF39 TUBA1A GALNT9 C1QBP HSPA9 ELAVL1 HSP90AB1 HNRNPH2 MAGEC2 MAP4K5 SCAF8 TMIE TMEM258 FOXO1 ZC3H12C GPN1 PSMD8 RBM15 ZCCHC10 CHD6 UTP20 BAG2 ATP7A MYOF H2AC21 SUN5 ZNF709 ANO6 SIMC1 TMEM229A TADA2B KRT1 GNA13 COL6A2 CCDC74B KRT32 ABCC11 ASAP3 LMNB2 EIF4A2 FAM193B SF3A3 ARHGAP32 CTSE COL11A1 MAP1B UBC CPSF1 MID2 SNRNP200 KRT19 C4A BBX UMPS PLEKHD1 SVEP1 JUN CCDC180 DDX3X MDC1 PCDHB15 TMPPE COL8A2 CDC37L1 TCAF1 PYCR1 MGRN1 OR51G2 PALLD CLCN6 EIF4A3 SF3B3 RBBP4 HNRNPD APLP2 HELZ CASP7 HSPD1 UPF3B DSG1 LGR6 HADHA GFAP ROBO4 SEC24C ANXA2 HYLS1 ID4 SLC1A1 MS4A4E ADGRV1 KRT4 VPS53 LRRK1 TEX2 TP53BP1 SEC61A1 SRSF3 RFTN1 RPS27A SNAP91 CCNC ADAMTS8 PPFIA3 NR2E3 POTEJ DMWD TNC ARL6IP5 HNRNPM TBK1 PDGFRB CHRD GARIN6 ITGA3 POLR2C PRPSAP2 TRPV1 DNAJC6 SRPK3 PRR14L GSR SERPINA9 FOSL1 SFPQ FANCL DDI2 RAI2 SPAG5 FIGN SPAG16 ZNF217 CHST10 SLTM COL4A2 ERBB4 CCDC144A RALY MCM3 OR1L4 GUSB ZCCHC8 PNPLA6 LIN52 FASTKD3 TRAPPC3 NOTCH1 LBR MOB2 DFFB TARS1 GREB1L PPIE TRA2A OSMR DTX1 RRM2 MIDN CATSPER3 SERPINB3 RIN3 PCDHB4 JAK1 ALK LGR5 BAZ1B HARS1 EIF3L CSRP2 LMAN1 WWC2 PLTP U2AF2 PPP4R3A DHX15 OR5B12 RNPS1 DDX17 MRPS23 UNC45B KRT72 LUZP4 KRT18 HDAC6 KRT73 RGS14 PHLDB2 PRSS21 PCDHAC1 SIGLEC1 KRT17 ZFP64 CFAP54 SUPT3H ALDH1L1 KRT20 ZBTB49 PCSK2 GSTA5 NOC3L HABP4 GLI1 IGF2R DENND1A TAGAP REG1B DOP1A FBXO2 KIAA0232 RTL9 KRT71 SYT8 ALDOA S100A9 JUP SLC44A1 ZAR1 TPGS1 SRSF2 PRDM13 OCIAD1 ZNF596 TLR6 ALKAL1 GABRG1 ARTN TCOF1 SNX16 PYROXD2 HSP90AA1 DYRK1A ACTBL2 MBD1 DEFB135 TSSK4 SELENBP1 HSPA1L SRSF11 TAS1R1 CDC42BPA SLC34A2 KRT76 HNRNPK IPO11 ICAM3 CLDN22 KCNH1 ZNF316 MAP3K9 CADM3 CSGALNACT2 ARHGAP35 LDB3 LOXHD1 ZNF787 CRISP2 SNX2 CNOT1 ZMYM4 RNF185 WSB1 OR1K1 NBEAL1 SAMM50 SEC23A CDCA2 EPC2 AGTPBP1 GOLGA5 GHDC ASIC4 SAMD4B MDN1 RBM23 NUTM1 MAGEE1 FIP1L1 CLCN4 RPL3 TKFC SLC5A8 EP300 ACIN1 ADORA2A CIITA GAS6 ZNF841 RHBDD3 EEF1B2 OLFM1 IZUMO2 ZNF141 PHLDB1 PLIN1 SAMTOR CSTA DGAT2 SNF8 UGT3A1 ADGRB3 AFF3 ADAMTS12 GPI HFM1 POLD3 RALGAPA2 PCDHB5 ASXL1 AGBL4 ERI3 GMPR2 WDR5 UBA52 SLITRK1 ZC3H18 ACOX2 FLG2 MTA2 ZNF579 FAM149A ZNF780B SEC61A2 KANSL1L TMCC1 ADAMTS3 PARP10 MAP2 KGD4 P2RX1 PRPF40A KIFC3 SVOP HSPA8 OXCT1 FHOD3 PCNA BCL6 PCM1 LRRC9 FGFR1 XYLT1 ZNF699 CFAP43 SLC35B4 TUBA3C UBN1 ZNF609 ZNF326 PKP4 NUP155 KLHL6 SNX13 SLC25A11 MTMR8 CLIP2 TUBA1B ALYREF KPNA7 TBCB AMER2 TBX20 ILF2 ATP2A2 RNF152 SPG7 PTPN14 PPP1R10 GOLGA4 PSPC1 FBXW12 VARS1 CREBBP ADAMTSL3 CXXC4 ACSM6 C14orf93 RPL6 CMTM4 KRT15 KRT27 CLINT1 GRM3 DRD2 OR51B2 HNRNPA3 ZNF227 ABTB2 VPS25 BRD2 KRT75 AKAP4 ADAM28 ANP32B SEC14L3 OLIG1 ARNT2 MON1B MBNL1 NETO1 GFPT2 CFAP45 PXK RAB19 AHNAK LAMB2 IFI27 TLN1 POM121L2 ESR2 SLC4A7 TONSL KRT6B MLH1 USP28 KRT25 LMNB1 PPFIA1 CEP350 VWA3B BMP1 RPL21 PAX8 UNC80 AHCTF1 MRPL53 TNKS2 ABCC2 PLPP2 HNRNPF HNRNPAB HSPB1 LAMA4 SLC2A13 OTUD7A ZNF658 NADK2 WDR75 HNRNPH3 RIMS2 ITGB1 DBX1 KNG1 TM4SF1 HDGFL2 URM1 HSPH1 MTA1 HSPA2 MIER1 RTCB MTMR2 CLPSL2 ILF3 INO80D ALCAM MT-CO1 E2F5 DNAH2 RGS4 MYH7B SHC4 ARHGAP11A ARHGEF28 CSNK2A3 MUC19 ARRB1 GPR162 MED16 PCDHB8 POU6F2 CTBP1 XKR3 GALC SCRIB IQGAP3 AMOT ADA2 SZT2 SRSF9 LAMB3 CHI3L2 GPX4 DDX46 WIZ MZF1 NOL11 ELK3 NKX1-1 STK35 SBSN SHC1 EML3 YLPM1 TAL1 SRRM2 TENT4B ZNF599 U2AF1 HS3ST3B1 PPP3CC EIF2B1 TOLLIP HIVEP1 ATM SMARCC1 FLNC RBM14 AMER1 MTHFD1L RAET1L ABCA12 PEX6 TGM3 AGMO RBM12B UNC45A ZC3H11A TMEM120A FBXO45 SMOC2 CRACR2A CR1 NCLN PBX1 STXBP5L NUDT21 HK2 NUDT18 POLR1G TGFBR1 CREB3L2 DDX5 ANO8 BAG6 CCNA2 CCDC38 MACROH2A1 LRTM3 LGALS7 DNAJC16 GTF2I DOCK4 ART5 SACK1F NBPF9 HRNR SFXN1 SAP18 RYR3 PTGES2 PECAM1 MTCL1 STOX2 TMEM204 RPS3 NLRC4 STRBP MSH2 POTEE IGFALS COPG2 MRGPRE HNRNPA1 ARHGAP5 SIL1 THOC2 CCDC136 OCLN DNPEP ZNF768 SLC44A2 LCLAT1 TMEM139 MGAT5 MSI1 PUF60 RRAD SP1 FANCB KRR1 ACSS1 SLC41A3 CCDC15 PLIN5 NUCLEOLIN SCN2B SLC7A11 BSN TOE1 KRT16 AGO2 ISM1 CES1 GBP4 HSD11B1L UBQLN3 TNFRSF11A DNAH14 MAP3K7 ZFR RCC1 PCSK6 HNRNPL DDX39A EMC1 PARP1 ADGRG5 TRIO GRB10 RORB DBNL POLN PRR29 RYK GARNL3 RUVBL1 WLS SCAF4 MEI1 SKOR1 HECW1 ZNF562 FHOD1 SAFB HAT1 CAMSAP3 PRDM6 C1orf167 KRT74 CA7 PLAAT4 PDE2A ABHD16A MAST3 OR5A1 CDK14 ELAC1 P4HTM PLAU BAG5 RBMXL3 TAS2R60 HLA-B ZIM2 C2CD3 LLGL2 ADAMTS5 CREB3L1 VIM MYH3 TMEM170A NUCB2 WDFY3 CCKBR SREBF1 RUBCN YBX2 CDCP1 KRT5 POU4F2 CTCF PTPN6 AMH SCARF2 KRT2 ADRM1 ZNF215 CBL GARIN4 SSX2IP MTFR1L ATP2A1 RBM48 CNOT11 RGL1 DHCR7 TARDBP CNOT4 ALAS1 XRCC5 YBX1 ELK1 EFTUD2 ACTB HELQ SLC30A1 EDEM1 POLR2A PDXDC1 CLK2 RNF212B VSX2 SIK3 SLC3A1 PLOD3 SPATA6L SLC35F1 SLC35G2 NCF4 LUC7L3 SERINC4 POTEI OPLAH DTX2 PHRF1 TAAR1 ALG14 CCDC43 RPRD1B ANKHD1 XAB2 TMEM59 CPED1 QTGAL SS18 KDM4A BAZ1A RCAN1 CARD14 LDHC FUT7 ATP2A3 TSPAN19 QTRT1 CYBB ZNHIT6 DCAF15 AGXT2 SRSF5 ARHGEF12 LY75 CHL1 SATB1 SKP2 NUP107 NPR1 RBM8A PTPRB RPS15 SRSF1 MUC16 NCAN FZD3 U2AF1L4 SLC12A1 LHPP PDLIM5 TMEM208 DSG2 CCND3 SLC9C2 REST ZMIZ1 MCM6
Column: 41467_2018_4760_MOESM7_ESM.xls-Page_2-Unnamed_1
Caption: 136 unique proteins were identified in both experiments (Supplementary Fig. 3A and Supplementary Data **4**)  Supplementary Data 4

Genes (135): ARG1 RBMX RNPS1 POLR2B CADM3 DDX39A RPL3 HNRNPM MTREX RPL23A RPL8 SRSF8 SAFB C1QBP RBM39 CPSF6 SF3B1 HNRNPA2B1 SRSF3 WLS EMD KRR1 SRRM2 RALY RBBP4 NUDT21 HNRNPDL FGFR1 DHX15 RBM15 RUVBL1 THRAP3 AMOT RPRD1B CLK2 RAD21 MDC1 SF3B3 ZCCHC8 SRSF5 HNRNPD HNRNPC SNRNP40 MACF1 ZC3H18 SRSF10 RPN2 PPIE RBM12B RPS3 SON RBM8A TRA2B NUCLEOLIN CPSF1 WDR5 MTA2 BCLAF1 ZC3H14 HNRNPL LUC7L TUBA1B TRIM28 CDC5L SRSF1 U2AF2 ZFR RPL7A SLC25A11 NCF4 PARP1 ACIN1 PLEC RBM25 ADAR LMNB2 CHTOP HNRNPK POLR2D PRPF40A EFTUD2 PNN SNRPA1 XAB2 KMT2D SYNCRIP RUVBL2 DDX3X U2AF1 HNRNPH3 SF3B4 TAF15 SCYL3 ILF3 SAP18 SF3A3 CRNKL1 SNRPC HACD3 NKRF MAP1B ZBTB7B PTCD3 SNRNP70 SNW1 XRN2 ELAVL1 ZNF326 DDX46 NUP155 RBM14 SF3B2 MACROH2A1 PPFIA3 HNRNPA3 ILF2 HNRNPU DYNC1I2 SAFB2 EIF4A3 POLR2A LUC7L3 DDX17 TRA2A PPP2R1A SRSF7 SLTM ZNF768 HNRNPR SNRNP200 POLR2C SRSF9 SCAF4 RPL6 FIP1L1
Column: 41467_2018_4760_MOESM7_ESM.xls-page_3-Supplementary_Data_4_PTEN-interacting_proteins_identified_both_in_1st_and_2nd_co-IP_assays
Caption: 136 unique proteins were identified in both experiments (Supplementary Fig. 3A and Supplementary Data **4**)  Supplementary Data 4

Genes (663): RALY ABHD16B AADAT GCDH ALOX5 FAM220A PGM2 LONP1 C1QBP ATPAF1 RSPO1 GFUS APPL2 PAPSS1 HPR PHETA1 HSFY1 COQ9 CRYL1 ELP5 GSTA3 NME4 TPD52L2 METTL27 FOXC2 DHFR AP2M1 KISS1 DPY30 CRACR2B NRM MAGEC2 ARHGAP17 ANGPT1 ITIH2 DPCD NLN BTC C17orf75 FMO5 MAPK10 IRF2BP2 ELAVL4 UBAP1 LETM1 TUFM RAB11A IDO1 TCF24 SRMS CNOT8 CARM1 NCOA2 EIF2B5 MYCL ZNF784 APBA1 VHL CAMK4 NFS1 HSPA1A DNAJB2 C1QL2 EPB41L1 PARP8 SMS PLEK SPRR3 RCHY1 GSN PDXDC1 TMOD2 ABCA2 KRTAP19-5 CSNK2B HSD3B2 ASB17 RNPEP PFKM RASSF7 ALDH1L1 MARCKSL1 DENND11 LTA4H PTPMT1 DDX28 SMARCC1 PRB1 PPP1R3C EPS8L1 RAB17 PSAT1 PRB4 CIMIP4 PDE1B KLF7 RUSC1 PCYT1B CTSW FBLN7 TNNC2 MAN2B1 WWP1 ABCA8 SCD PHC1 RGCC TAB2 GOT1 TRIM74 PEX2 ESM1 KCTD17 UBE3A ADAT3 C8orf82 HNRNPK DCTD HSPA8 ABHD5 PPP1R1A KCNAB2 RALYL SEC14L5 TNS1 IGL USP7 SNAI3 PTGR3 MAGEA1 ARPC3 MAGEA8 RFX4 SPRTN HSPB6 HSD17B7 VNN1 MSI2 SEPSECS PPP2R2B GMDS OSGIN1 NOS3 PLEKHJ1 PGK1 PLA2G6 SDHAF2 COL9A3 KRTAP13-3 DPH2 FAM131B APOE NOSTRIN CHRD TRIM68 QKI ODAD2 PDHA2 PRKCZ COQ8B OLA1 KDM1A VWA8 FTH1 UBE2Z HSP90B1 PTBP3 WIPI1 XRCC4 WNT8B PEX7 MMP3 RAB34 HLCS PSMA3 PEX26 ALOX12B CCT8L2 CUTA OLFML2B CIAO2A SPP1 SNX15 RAB20 PRICKLE3 KLHL26 SPP2 GNL1 SARS2 CASTOR2 RSPO4 ZNF385A SLC25A24 VAT1L C1orf94 ALDOC AGT OGFRL1 EGFR SNX9 MAGEB6 IRX5 CLDN8 WDR54 BNC1 SIRPB1 FAHD2B PCK2 CCT4 OXCT1 HNRNPD DNAJB4 CAP1 HSF5 CALML3 PDCD6 SEC13 APIP ADH1B NSG1 RAB39A ARHGEF16 HAO1 PLCD1 LAP3 GNMT UCP3 TLE1 GDPGP1 TIMP1 C6orf118 TCAF1 PTPN2 ACSF2 TOLLIP SS18L1 COL15A1 AKR7A3 GPT2 TSPYL6 TERF1 HNRNPU MAPK7 NADSYN1 RASAL3 HIKESHI SQSTM1 NIF3L1 HEATR3 RPUSD2 FGF20 ABI1 IVD NACC1 NOS1 RAN TAPBP CPEB2 ASTL CRYZ MARCHF9 CRYAA HEMK1 EBI3 NFKB2 DAZAP1 HSPA6 SPRY1 HSCB BAG6 EIF3L SRRT CELF6 LGALS14 GAPDH RUBCN CD209 OGFR NEIL2 CIMAP1C CTSO PPA2 PRPSAP2 NAMPT SLC22A31 FGF22 WDFY2 NUCLEOLIN MVK B3GNT8 ESD FSTL3 PRDX2 SEPHS1 MTHFD1 FTMT MTERF4 PDK1 IL12RB1 LGI4 SESN2 PDE1A PDK3 NAALAD2 LAPTM4A PLEKHA1 NEDD4L SNX32 PPM1M RNH1 LAX1 GMEB1 ARHGAP1 DNAJA4 KYAT3 RPSA PSMD7 F7 TIAL1 ETV7 FAM120B RBM42 TUBB3 TEKT5 AMTN PTPN3 SULT1A1 IFFO1 KRTAP20-1 RBMS1 SLC25A30 NIP7 CLPP KRTAP19-3 DMRT2 AFG1L GLYATL2 FSIP1 NME2 MS4A8 PCGF2 HSD3B1 XDH RIN1 FRAT2 SHPK EEF1G SAMD4B ANKRD13D MYL10 EWSR1 RBMS3 FAM9C SHCBP1 CNOT4 H1-10 SEC14L3 VPS26B SCLT1 FAM216A PAQR4 HSPA2 PAIP2 SH3BGR ABTB1 ABHD4 TAF7 IMPDH2 D2HGDH SPSB2 FNDC11 DHRS13 UQCRC2 GORASP2 CPSF4 NOL4 VCF2 FARSB USP4 PALD1 FBXO21 SF3B4 OAS2 APEH BMAL1 TEX13A LCN8 ST6GALNAC4 EIF4B MPPED2 PRM1 VGLL3 GEMIN8 RAB6B MICOS13 S100B YEATS4 IRF2BP1 ATPAF2 DDO MCCC1 PDIA2 PSMB6 LCE3A CYRIB SPMIP6 ITIH3 CAPN13 C1QTNF8 TASL TKT VWA5A MPST SUCLG2 FCHSD1 USP14 PHYHIPL SAMD4A KDM5C YEATS2 U2AF2 P2RX7 CABP4 PHB2 PDSS2 TUBA8 SFXN1 PUS7L TMPO PRMT3 UBAP2 USH1C ALDH4A1 COL8A1 UBE2D3 HAUS6 LNX1 TFAP2E SMAP1 PRSS38 MNT TCP1 UNC119 N4BP1 BRD9 RAB14 PKM ANKRD29 AMBN IDO2 THOC1 TMX2 MLF2 TBC1D9B BRAT1 EPB41 MRM3 RGP1 HIP1R ITCH PGPEP1 SDS NPAS1 NUP62CL CALCOCO1 HRAS HSF2 COL6A1 BLVRA SMUG1 NEU4 C19orf73 GNPDA1 GPS1 SSBP3 ZNF488 CDC27 TCF7L1 MATR3 INPP5D GPD1 FAS EXOC3 KIF7 NDUFV2 PIK3C3 PAPSS2 PPM1F GYS1 FAM131C PRR35 MLEC HEPACAM PSMA2 ASAP2 MAGEB4 ANGPT2 F13A1 PRKACB ZMAT4 CAMKK2 HNRNPC SULT2A1 DAPP1 NIPSNAP3B ASS1 ZNF358 NUDT14 SULT4A1 GDI2 KDM6A FTL NMRK2 CCT7 EFHC1 SMPD3 PFKP DCDC2 RD3 ACSBG1 CREG2 LGI3 ATP5F1C MUTYH DMP1 SF3A1 ERCC6L2 CDK17 FKBP15 TIA1 L3HYPDH VASP C1QL1 YKT6 ALOXE3 CTBP1 ZCCHC7 PCOLCE RFX3 AICDA RERGL ACSL6 PARP11 HMCES TKFC ZNF221 LDOC1 MTG2 GPATCH3 MAGEA9 C11orf16 PNKD SNX33 TPRX1 CNIH2 UGP2 CCDC9 COL10A1 PSMC3 PNP C1QTNF9B HGS MTRF1L NIBAN1 MSRB2 ZBTB47 IKBKE GAMT DIABLO MAGI1 PRSS48 PBDC1 TLE4 ME3 RBFOX2 SCYL1 NT5C3A PYCR1 RNF220 PCYT2 CPA1 RTN2 KCMF1 KRTAP6-1 CZIB CELF4 SGK3 DKK2 TUBD1 THG1L GTPBP3 RUVBL2 EMCN LRPPRC FCER1A MYDGF TBX10 GAPDHS GSTA2 TXNDC5 PDE9A ATCAY WASF2 PSG7 GALE GMPPB GADD45G AFAP1L2 TCEA1 AIFM3 PYCR2 IHO1 MMAB GLUL AKR1C1 ATF6 PUF60 CLEC18C EIF4EBP1 DLG4 DDC PCBP4 LARP4 ATG10 NQO1 DGKQ EBF1 IFIT5 GFOD2 DENND5A PGD MBNL3 CLP1 BZW2 RAB5A PBXIP1 ABI3 EYA1 ANAPC15 DCX PDHB CSTF1 CAMKK1 KXD1 CT47A1 GAB1 GSTK1 KDM4D SLC23A1 RHOXF2 HK1 ALDH16A1 PSMB5 MASP1 TXNDC12 GCLM KCNAB1 PTGR2 ZNF687 KLC2 SAMHD1 CTRL TMEM116
Column: 41467_2018_4760_MOESM8_ESM.xls-Page_1-Unnamed_3
Caption: were incubated with the HPM, and proteins with PTEN-binding capacity were identified by adding Cy**5**  Supplementary Data 5

Genes (662): KDM1A TMPO CLDN8 PUS7L EIF4B KRTAP6-1 GNPDA1 KLC2 C1QBP PAPSS2 WDR54 GPD1 GSN DPH2 C8orf82 CPSF4 PDE1A HRAS CAPN13 DDO NEIL2 NUCLEOLIN PRDX2 SH3BGR PDHB KCMF1 ALDH16A1 WIPI1 TASL FGF20 PCYT1B UBAP2 HEPACAM ZNF488 NCOA2 PNP MLF2 MARCHF9 CZIB FSTL3 SULT2A1 CDK17 AIFM3 KLF7 HSD3B1 LCN8 HMCES GMDS TXNDC12 COL9A3 PRSS48 CAP1 PKM HAUS6 CABP4 PDXDC1 PSG7 DENND5A HNRNPD CDC27 C1QTNF8 PSAT1 ANGPT2 PIK3C3 ANKRD13D PFKM BNC1 WDFY2 VGLL3 RPSA XRCC4 TERF1 MRM3 UNC119 HEATR3 RAB11A MYL10 APIP FAM220A CRYAA MVK ABHD4 EPB41 DNAJA4 GCLM FBLN7 ASAP2 TUFM PSMB5 OAS2 PAPSS1 RGP1 ZBTB47 C11orf16 KIF7 HAO1 ANGPT1 CREG2 RBM42 OGFRL1 GAMT EFHC1 GALE NFKB2 CNOT8 PARP8 ABHD16B ADAT3 LAPTM4A PTGR2 CALML3 DKK2 PLEK FAS ATG10 TAPBP LGI4 TKFC PDCD6 CSTF1 HSCB CIMIP4 CASTOR2 IGL SEC14L5 PLEKHJ1 INPP5D RBMS1 RASSF7 KDM5C ATPAF2 CCT7 SPRTN HNRNPU NSG1 SPSB2 DCDC2 KDM6A RAB5A VPS26B PEX7 PRM1 HSFY1 CAMKK2 RUVBL2 MAPK7 SDS BAG6 ZMAT4 GORASP2 TRIM74 CCDC9 CAMKK1 BZW2 VHL RFX4 SIRPB1 RUSC1 USP4 MAGEA1 FMO5 UBE3A UBE2D3 VASP ZNF687 L3HYPDH SCD NLN SNX9 MATR3 NACC1 TPD52L2 AMTN TCP1 FAM9C NEDD4L HEMK1 THG1L MCCC1 NAALAD2 GFOD2 RALYL PCGF2 GAPDH MYDGF CTRL TEKT5 CLP1 SESN2 PRR35 SNX32 GFUS PRMT3 PPP1R3C OLFML2B PDSS2 NOL4 MAGEA9 CNOT4 NIPSNAP3B SUCLG2 DAZAP1 PRB1 PLA2G6 RAB20 SMUG1 PSMA2 PRB4 EEF1G APEH AKR7A3 SDHAF2 NOS1 CARM1 PDK3 WASF2 DIABLO SULT1A1 MTHFD1 NOSTRIN MS4A8 NT5C3A HPR MICOS13 MAPK10 KRTAP19-3 NUP62CL LGALS14 AFAP1L2 IDO2 TXNDC5 FSIP1 SPP1 TMX2 SRRT FBXO21 ARHGEF16 LAP3 S100B GPATCH3 TOLLIP GNMT C1QTNF9B MAGEB4 CUTA HSPA6 CT47A1 SMAP1 H1-10 APOE LTA4H BTC CPEB2 DCX TRIM68 TMOD2 SRMS TKT BRAT1 PHETA1 MUTYH ETV7 C6orf118 SPRR3 NPAS1 ANKRD29 EPB41L1 RFX3 D2HGDH LNX1 ZCCHC7 ELP5 LDOC1 SFXN1 ABTB1 EMCN CD209 PBDC1 EXOC3 LCE3A RSPO4 PSMA3 OLA1 GDPGP1 RPUSD2 RNPEP PCK2 KRTAP13-3 VCF2 TIMP1 DDC HSF5 ALDH1L1 IL12RB1 ZNF784 ST6GALNAC4 TUBA8 FARSB TSPYL6 FTMT DCTD NIF3L1 AFG1L IVD ARHGAP17 CIMAP1C VWA8 GLYATL2 TCF24 EIF3L PYCR1 GCDH PGPEP1 B3GNT8 UBE2Z SEC14L3 GDI2 FCER1A MMP3 TCEA1 CLPP TLE1 FAM131C RUBCN KYAT3 SPMIP6 PPM1F C19orf73 TAB2 IFFO1 CAMK4 CHRD ABCA8 PTPN3 PSMD7 ESD GEMIN8 EPS8L1 NUDT14 RNH1 PRKACB USH1C USP7 NOS3 SAMHD1 MSI2 GAPDHS IFIT5 SARS2 PPP1R1A PFKP EBI3 ZNF221 IHO1 CPA1 KCNAB2 APPL2 PTPN2 HSD17B7 PUF60 ATPAF1 TNS1 SCYL1 METTL27 TUBD1 MAGEA8 HSF2 PRICKLE3 HSD3B2 KXD1 APBA1 RNF220 GOT1 ACSL6 YKT6 TIA1 MPST FAM120B CTSO FGF22 WNT8B PLCD1 ITIH3 MTG2 ANAPC15 HNRNPC CLEC18C ASB17 ARPC3 FAHD2B COL6A1 COQ8B MARCKSL1 MAGEC2 YEATS4 EYA1 EBF1 GPS1 GSTA2 TUBB3 NQO1 MPPED2 IRF2BP2 YEATS2 TPRX1 ATP5F1C CRACR2B ZNF358 BMAL1 CTSW DGKQ SPRY1 DAPP1 RAB17 FTH1 PHB2 CELF4 ASTL XDH DLG4 KRTAP20-1 NIP7 HIKESHI HSPA1A LGI3 SLC22A31 PDE9A P2RX7 USP14 SHPK HNRNPK DDX28 BRD9 DHFR PAQR4 ME3 SNX33 HSPA2 PARP11 PALD1 MYCL TCF7L1 MAGEB6 GMEB1 PDE1B TLE4 PLEKHA1 GSTA3 ALOX5 TBX10 NMRK2 GYS1 TCAF1 SPP2 U2AF2 MAN2B1 FCHSD1 DNAJB2 SF3B4 OGFR CRYL1 CIAO2A COL10A1 SCLT1 SMPD3 C1orf94 SS18L1 UCP3 MNT TNNC2 PGD MBNL3 ITIH2 LONP1 TIAL1 LARP4 NME2 PGM2 SNAI3 ZNF385A SMS PDIA2 DNAJB4 PDK1 HSPB6 PEX2 PDHA2 N4BP1 KLHL26 ACSBG1 OSGIN1 ALDH4A1 MASP1 SSBP3 MAGI1 SHCBP1 CRYZ MSRB2 RIN1 PAIP2 GNL1 CSNK2B NME4 SEPSECS HGS DMRT2 PRSS38 DHRS13 ESM1 HSP90B1 SQSTM1 HLCS PPM1M KISS1 MMAB RHOXF2 CELF6 ATF6 C1QL2 MTERF4 EWSR1 HIP1R PRPSAP2 GMPPB PRKCZ RBFOX2 NDUFV2 KCNAB1 F13A1 GLUL AKR1C1 NADSYN1 KCTD17 SULT4A1 ALOXE3 CCT8L2 ATCAY COL15A1 VAT1L PCYT2 SEC13 COQ9 RSPO1 HK1 SAMD4A RAB14 GPT2 KDM4D F7 NEU4 PPA2 NAMPT AP2M1 WWP1 NRM PTBP3 MTRF1L FNDC11 SGK3 NFS1 ARHGAP1 LETM1 PSMB6 THOC1 RTN2 FKBP15 COL8A1 ODAD2 C1QL1 ASS1 PHYHIPL AICDA VNN1 PCBP4 TEX13A PTGR3 PPP2R2B OXCT1 ERCC6L2 PGK1 PTPMT1 RALY EGFR PSMC3 C17orf75 SLC23A1 FTL FOXC2 ALOX12B PCOLCE IMPDH2 FAM131B SAMD4B TMEM116 KRTAP19-5 GTPBP3 DENND11 UBAP1 EIF4EBP1 FRAT2 PYCR2 TAF7 PBXIP1 QKI PEX26 RCHY1 GAB1 ABI3 AADAT LAX1 ABHD5 RAB6B EIF2B5 ADH1B CALCOCO1 SMARCC1 GSTK1 UQCRC2 SEPHS1 SLC25A24 HSPA8 ABI1 ITCH CCT4 IKBKE ALDOC LRPPRC RAB34 ABCA2 CYRIB RAN MLEC GADD45G AGT DPY30 IRF2BP1 NIBAN1 RAB39A AMBN PHC1 DPCD TBC1D9B RGCC IDO1 RBMS3 TFAP2E BLVRA CNIH2 PNKD SLC25A30 VWA5A SNX15 UGP2 RD3 ACSF2 ELAVL4 CTBP1 DMP1 RERGL FAM216A SF3A1 RASAL3
Column: 41467_2018_4760_MOESM8_ESM.xls-Page_2-Supplementary_Data_5_PTEN_probed_HPM_data_Page_2_PTEN_binding_proteins_revealed_by_HPM
Caption: were incubated with the HPM, and proteins with PTEN-binding capacity were identified by adding Cy**5**  Supplementary Data 5

Genes (199): CUL4A TMEM128 KAT5 CAPN7 DNM2 FAM161A ARMC10 MAGI3 NKTR ALAS1 TRIP12 COPB1 CYP2R1 RAPGEF2 NDUFAF6 RBM25 MPZL1 ZNG1E CUX1 FOXM1 ATP13A1 RBBP5 SCRN3 TMEM25 FRMD8 RHOT1 PTBP2 BAZ2B UAP1 MELK HERC3 CHLSN CCDC88A WSB1 DCAF10 ARHGAP12 MLLT10 MAP4K4 CDK16 MAGI1 ZNF207 ZFAND1 DCUN1D4 RXYLT1 EXOC1 ANGEL2 TBCEL ZNG1A MAP3K3 PPP4R4 TRAPPC6A PSPC1 AGBL5 YIPF1 PAM CSNK1G3 DEDD2 GOLGA2 NMT2 SNX14 KIF13A NFKB2 FGFR1OP2 C2CD5 ANKRD12 FANCM NCOR1 STAG2 SUN1 TPD52L1 CREBZF CEP295 NABP1 TRIP6 GPBP1 COPS7B WDR73 SETD4 PTPRA ST7 SYNJ2 DPP8 ZNF711 ACOT9 EOLA1 LRCH3 WWC1 TLE1 NMB RALGAPB FLNA MEIS2 SAP130 MOK FNIP2 MTRR PRUNE1 FNBP4 MAPK8 CCNL1 DMD CAMKK2 CAD FLT1 TDP1 MTMR3 PIKFYVE EPB41L5 PPP1R12A SNX27 PARPBP SLC35D4 FXR1 KLHL7 STRN3 MOSPD1 PLEKHM2 MRPS12 ADD3 ABI1 PLEKHA1 PPP1R12C SAMD11 UCHL5 POGZ PARP11 SKP2 APP FAAP100 ECHDC1 KIF21A COL25A1 MALT1 ARHGEF12 KIF23 GET1 FUT8 OCRL AKAP10 HMGN1 NIPAL3 ODF2L SLC25A36 MSI1 SRRM1 PTPRM ZNF410 RAD51AP1 MRPS18C ANKRD36 TCF4 PTPN13 PRMT2 SPAG9 TRAPPC2L RBCK1 SPECC1 FAM135A USP8 SBF1 BIN1 SLC15A4 NHLRC3 PCMTD1 CRYZ EPB41L2 CTTN ZNF142 LIAS MFF GK CD46 SRSF11 BRD8 PIMREG PAQR5 ZNF449 GIT2 CACNA1H ADGRL2 CCNL2 MTCL1 NSD3 NASP TTC12 CLTCL1 METTL22 ABRAXAS1 CD47 FYRD1 FAM13B RPP14 ZKSCAN5 ATG16L1 RBM26 OFD1 CADPS2 DNAH14 MYEF2
Column: 41467_2018_4760_MOESM4_ESM.xls-Supplementary_table_1-Unnamed_1
Caption: cells with or without PTEN depletion by two pairs of small hairpin RNAs (shRNAs; shPTEN#**1**)  Supplementary Data 1

Genes (202): FUT8 SNX27 ZKSCAN5 LRCH3 TTC12 ZNG1E CAD PARP11 MEIS2 TMEM128 MRPS12 TBCEL CEP295 CAPN7 DCAF10 SPAG9 TRIP12 SRRM1 ZFAND1 FNBP4 DEDD2 ANKRD12 TRIP6 ADGRL2 HERC3 KIF21A BIN1 CREBZF SPECC1 FAM135A STRN3 PAQR5 HMGN1 CHLSN FGFR1OP2 SKP2 SLC15A4 ZNF711 NMT2 WDR73 ARMC10 GET1 CUX1 LIAS ZNF449 PTPN13 MALT1 FRMD8 RPP14 RXYLT1 ALAS1 ADD3 CD47 PLEKHA1 MAP3K3 KLHL7 CUL4A NMB CLTCL1 MPZL1 MOK ANGEL2 ATP13A1 KAT5 CACNA1H TLE1 USP8 POGZ NASP DCUN1D4 CSNK1G3 MFF GIT2 ZNG1F DMD PPP4R4 FAM13B OFD1 ZNF207 ODF2L RALGAPB CAMKK2 RAD51AP1 MYEF2 TDP1 GK PPP1R12A ACOT9 FAM161A COPB1 CCNQ PRUNE1 WWC1 CCDC88A RBM26 AGBL5 CADPS2 FOXM1 EOLA1 FYRD1 KIF23 DPP8 MRPS18C NKTR CYP2R1 SCRN3 FNIP2 ST7 WSB1 PTBP2 SUN1 PIMREG FLT1 OCRL COL25A1 TRAPPC2L SLC25A36 TRAPPC6A RBCK1 FXR1 NFKB2 MLLT10 CCNL2 EPB41L5 FAAP100 PPP1R12C RAPGEF2 APP UCHL5 PIKFYVE METTL22 ZNF410 RBM25 EXOC1 BAZ2B ATG16L1 ZNG1A GPBP1 COPS7B MAP4K4 MOSPD1 MAGI1 TCF4 SNX14 CTTN ARHGAP12 PARPBP UAP1 CCNL1 SAP130 C2CD5 PTPRM SRSF11 NCOR1 AKAP10 SYNJ2 ARHGEF12 NIPAL3 PSPC1 MTCL1 KIF13A PAM YIPF1 ECHDC1 STAG2 MTMR3 ABRAXAS1 PLEKHM2 FANCM SLC35D4 SETD4 MAGI3 BRD8 ABI1 SYNRG MELK GOLGA2 TPD52L1 NABP1 CRYZ ANKRD36 IKBKG ZNF142 NHLRC3 PRMT2 SAMD11 NDUFAF6 PCMTD1 FLNA RBBP5 EPB41L2 CDK16 MTRR DNM2 TMEM25 MAPK8 PTPRA CD46 RHOT1 SBF1 NSD3 MSI1
Column: 41467_2018_4760_MOESM4_ESM.xls-Supplementary_table_1-Unnamed_2
Caption: cells with or without PTEN depletion by two pairs of small hairpin RNAs (shRNAs; shPTEN#**1**)  Supplementary Data 1

Paper: PMC6008332
